Paper: PMC10575766
Gene lists read by software from the paper's tables and supplementary files (Rummagene). Names were converted to human gene symbols, whatever the organism studied; row order is not kept.

Column: 41435_2023_Article_218.nxml--Donor
Caption: Primary human monocytes were isolated from peripheral blood of eight healthy donors (Table **1**)  Donors’ demographicsD1D2D3D4D5D6D7D8
Genes (5): ACKR2, DIO2, UBA7, DIO3, MAB21L3
